Paper: PMC12043971
Gene lists read by software from the paper's tables and supplementary files (Rummagene). Names were converted to human gene symbols, whatever the organism studied; row order is not kept.

Column: 41598_2025_Article_99732.nxml-Table_6-Service_components; 41598_2025_99732_MOESM1_ESM.docx-40-Service_components; 41598_2025_99732_MOESM1_ESM.docx-41-Engineering_characteristics_Service_components
Genes (19): RPS18, RPS15, RPS16, RPS25, RPS5, RPS29, RPS20, RPS23, RPS26, RPS24, RPS27, RPS21, FAU, HTR1E, RPS28, RPS19, PSMD1, RPS17, RPS13

Column: 41598_2025_99732_MOESM1_ESM.docx-26-Dimensional_engineering_characteristics_Service_components
Genes (13): RPS20, RPS21, RPS15, RPS23, RPS25, RPS5, RPS16, RPS19, RPS18, RPS24, RPS13, PSMD1, RPS17
